Gene lists read by software from the paper's tables and supplementary files (Rummagene). Names were converted to human gene symbols, whatever the organism studied; row order is not kept.

Genes (60): LOX, F13A1, TNFRSF11B, FCRL2, FGF7, ATP1A3, TGFB2, CXCL13, SFRP1, CCN2, DKK3, ENC1, FADS2, CDH23, CD55, NCAM1, TIMP1, NPPA, PLOD2, FBLN2, TCEAL7, MYOT, SFRP2, MFAP5, POSTN, NLRP6, C1QA, COL1A1, FN1, CLEC3A, COL12A1, ANKRD23, KCNB1, SPP1, PFKP, FBN1, LHX4, THBS1, RETSAT, C1QC, SBSN, PLA2G2D, COL8A1, BGN, BGLAP, PTGFR, PTGS2, FMOD, HAMP, CCN5, SELPLG, SLC26A5, LBP, IBSP, LOXL1, POP5, VCAN, CHI3L1, CTSK, CRLF1
Column: 5009289.f1.docx-0-Up-regulated_genes
Caption: Supplementary Table 1. A list of the differentially expressed genes  Click here for additional data file

Paper: PMC9526637
